Source: Rummagene, which extracts columns of genes from supplementary tables. Genes are given as human symbols even where the study used another organism, and not in the table's order.

Genes (17): AKT1, ANGPT2, ANPEP, CCL2, CNMD, CXCL6, CYP19A1, FGFR3, FLT1, FLT4, IGF1, JAG1, MMP14, NOS3, STS, TIMP3, VEGFD
Column: 41598_2020_Article_61622.nxml--Human_Gene
Caption: qRT-PCR after incubation of cells, which have been treated for a week with melatonin **1**  Primers used for amplification of mRNA transcripts17β-HSD1AKT1ANG1ANGPT2ANPEPCCL2CYP19A1CXCL6FIGFFGFR3HIF-1αIGF1JAG1LECT1MMP-14NOS3Cyp19A1 pI.7STSTie2TIMP3VEGF-AVEGF-BVEGF-CVEGFR-1VEGFR-2VEGFR-3S14

Paper: PMC7076026
